Gene lists read by software from the paper's tables and supplementary files (Rummagene). Names were converted to human gene symbols, whatever the organism studied; row order is not kept.

Genes (68): ALPG, ALPP, AMOTL1, AMOTL2, ANKRD1, ARFGEF2, ARHGAP23, BCAR1, BCL2L1, BCL9L, CAAP1, CACNG4, CEBPD, CLIC3, CXCL2, CYSTM1, DIDO1, DNAJC5, FABP5, FAM217B, GADD45B, GAPDH, GID8, GPC1, IFIT3, IRF8, ITGB5, KRT81, LTBP3, MAB21L4, MACROH2A2, MADD, MANF, ME2, NARS1, NEURL1B, NTN4, PDGFB, PLAC8, PROSER2, PTTG1IP, RBM39, RFLNA, SDHAF3, SERINC3, SERPINA1, SERTAD3, SIK2, SKAP1, SLC20A2, SLC2A1, SLC2A3, SLC2A4RG, SLC2A8, SLC49A4, TBC1D2, TFAP2C, TGM2, TIMP2, TMEM139, TMEM256, TRABD2A, TTC7A, USP54, WWC1, YPEL5, ZBED2, ZNFX1
Column: mmc2.xlsx-Sheet1-Gene
Caption: a Real-Time PCR Detection system (Bio-Rad, USA). Primer sequences and characteristics are described in **Tables S8**  Table S8. Primer sequences and characteristics for validation of cell line prediction of drug sensitivity

Genes (15): ABRAXAS2, BAG3, CACUL1, CHP1, CRK, CWF19L1, DERL2, EMP2, FAS, PAPSS2, PRPSAP2, SHPK, TAF5, TCF7L2, XPNPEP1
Column: mmc3.xlsx-Sheet1-Gene
Caption: Detection system (Bio-Rad, USA). Primer sequences and characteristics are described in Tables S8 and **S9**  Table S9. Primer sequences and characteristics for validation of patient drug sensitivity prediction

Paper: PMC8515010
